Paper: PMC10191840 (part 2 of 2)
Gene lists read by software from the paper's tables and supplementary files (Rummagene). Names were converted to human gene symbols, whatever the organism studied; row order is not kept.

Column: 41417_2022_576_MOESM13_ESM.xlsx-Supplementary_H3K9me3-H3K9me3
Caption: and enriched regions. In particular, DiffBind analysis identified 3353 differentially enriched regions (DERs) for H3K**4**  Supplemental Table 4
Genes (552): PRDM6, PXDC1, C11orf52, GCA, TASOR2, TRMT11, MNT, UBR2, CCNJ, BMAL1, EHD1, TM2D3, FHOD1, DOK1, PRTN3, MAPDA, PRKCG, C19orf81, SHISAL2A, ATP5MC2, PRDX5, PNPO, COPS7A, ARB2A, DGKE, ZNF292, DNAJC11, DUSP1, SPOP, AGFG2, BRD9, CCDC85B, HLTF, RAMP3, CHST15, DUSP10, FAM131B, MFAP1, ATM, RGL3, PC, N4BP3, GLDC, ANKRD37, HMX1, SRSF9, RFWD3, DUSP2, ST6GAL1, SPATC1L, GTF3C3, AFAP1, SLC16A3, EFNA3, DUSP3, COA3, EVI5L, CTF1, RAB38, GADD45G, ARPC3, SHMT2, PATL1, NR4A3, ENHO, ARHGAP26, DHX40, HES3, ALKBH4, ZNF646, CABP1, HMOX2, HDHD5, ERBB2, WDR36, RTN4RL2, PDE1C, NUP98, CCND2, STIP1, PLA2G15, RAB39A, AAK1, TEAD3, CBY3, HSPH1, IRX3, TCP11L2, ARL5C, NUP205, ZNF597, EXOC1, GBX2, KY, RHBDL3, IQSEC1, SERPINE2, AVPI1, METTL24, ZBED4, CBX4, WASHC3, NT5DC3, PAPOLA, MDGA1, GRIN1, KIF26B, OTULIN, UBE2S, SLC46A2, HNRNPH3, CRELD1, SLC51A, TBC1D13, FAXC, NASP, LENG9, CENPO, PGD, THY1, GIMAP7, PCNA, EMID1, LINGO2, HRK, DTL, RNF130, SLC45A4, KCNS1, TSPAN14, SDC3, ASPH, SNAPC3, TRIM68, POLR1B, PRDM12, SIN3A, MYL2, TCFL5, NUP210, SCARA5, DSP, NCAPG2, WHRN, FGF6, TENT5C, NTMT1, RFXANK, ARFGAP3, DDX50, KHSRP, DNAI1, GTF2A1, SYN3, ZSCAN23, GAS7, CCNA1, HEXD, VPS29, NGLY1, MGA, NOC4L, CD248, PLK2, C2orf76, CHURC1, DGAT2, CBX8, NPL, FAM111A, RPP25, LAMC1, KIAA0513, SPDYE3, FLNA, FTH1, HSP90AB1, BCL2L11, KBTBD8, MMAB, SAG, TUBGCP2, SPECC1L, DOCK8, NADK2, NGDN, HMGA2, FOXF1, YWHAZ, P4HB, ABHD5, PLXND1, CISD1, IGF1R, ATOSB, PHETA1, CENPF, PROCA1, PIP4P1, LHX4, KCNH2, IFRD2, ARMC6, INPP1, SMCR8, COL23A1, MLEC, CYRIB, ATF5, MKX, CGAS, RNFT2, MYOM2, LMAN2, HSBP1, UBE3C, OSR2, PSAPL1, GRHL3, ZNF227, SPATA31F1, CDCA7L, AK2, F2RL3, PET117, CDC16, STAMBP, ICOSLG, VAMP8, SLC15A4, FOXO3, EGR1, GLT8D1, MRPL3, MAST1, ECE1, CNPPD1, KCNB1, EZH1, IQGAP2, PRMT7, STARD13, MAP2K2, RPA2, TMEM151B, MYEOV, NXPH4, TUBGCP6, MRGBP, JPH3, EML4, HMGB2, PIK3CG, CHRAC1, CLIC5, IRS2, CCDC171, LPCAT1, NR1D1, MAPRE3, PURB, SELENOI, KLF5, CYP27B1, CETP, RAB20, GYPC, MEX3D, SQSTM1, RPIA, UACA, RASA3, WSCD2, ZKSCAN1, ATL3, ANXA2R, BCL7B, ZIC2, ASCL2, RIMOC1, RAB3A, RFLNA, SH2B3, S100P, PRR14, PREX1, TXN2, GTF2E1, ABCA2, MED28, HOXC8, UBB, UXS1, DCAF11, FOXL2NB, SLBP, NCEH1, H2AC15, MED13L, TSC22D4, TNFRSF8, TIPE3, TFG, PYCR1, FMNL3, HIRIP3, ZNF783, TWIST2, RBM47, DYM, TMEM87B, TBX5, SH3BP1, IER5, CACNA1C, EPHB4, FIZ1, CHSY1, TENM4, SPAG4, SACS, PRICKLE1, ACTG1, ARHGEF12, EEF1E1, RHBDD2, H3C4, DERL3, PLCG1, PCSK4, EMX2, MEF2D, SAXO1, EMILIN3, ADGRD1, PROKR2, ZFPM1, RNF166, DIS3, ATF7IP, SRCAP, LAP3, RARA, DPYSL5, TSHZ2, SRCIN1, AP5B1, TERF1, CDH4, SP1, KIAA0930, CD82, GCSH, PPP2R2C, TMEM59L, H2AX, CMKLR1, PTPRD, MSRB1, FOS, DMTF1, TPD52L2, ANKRD33B, CDCA5, SELENOK, KAZALD1, HNRNPUL2, TMEM134, DALRD3, ACBD6, C15orf40, DNAJB6, PPCDC, ARHGAP45, HEXIM1, RUNX1, ARMC5, MSI2, KLF7, VCP, RAMAC, RNF215, LAMP1, CD244, CTDP1, DAZAP2, DIABLO, RBMXL3, RGS2, H2AJ, MTMR9, C2orf69, HRC, CFAP58, SOD1, ELOVL3, SMYD3, ZDHHC5, SLC37A4, SH3KBP1, HSPA9, NME7, IL6R, RNH1, PMVK, SLC24A2, ZBTB35, TXNIP, AATF, MYPOP, CALR, UQCC2, TRIM71, CSK, SACK1D, NR4A2, ATP6V1C2, LYL1, LGALS1, GRM8, FOXN4, LRIF1, MDM2, TAOK2, SREBF1, DIPK2A, BCOR, ZNF683, DNAJB1, HJURP, PHF20, ZCCHC7, TAGLN2, HCK, LACC1, CCDC57, PDE2A, MAP3K13, IL17RC, GPATCH2L, GZF1, VDR, TMEM109, POLR3B, ROBO3, STX4, STOM, LYSMD4, SLCO1C1, RGMA, DLGAP4, LAPTM5, N4BP2, RNF149, MBP, GLIS3, LZTFL1, TOMM7, TNRC6B, SELPLG, SLC27A5, ZFR, DTNBP1, CCDC13, AIP, NEUROD2, ZNHIT3, CWC22, BTF3L4, PIKFYVE, AGTRAP, POT1, NFATC2, PDE9A, ARHGDIA, MLLT1, HEY2, RAI14, FOXRED2, SKAP2, RFC2, ENO1, TPPP3, TTL, CFAP410, CXXC5, TIFA, RAB40C, ITGB2, CNOT1, TCF7L2, JUNB, ZNF438, NEMP1, BCKDHB, VAV3, SFT2D3, PGK1, B3GAT3, MICU2, REPIN1, ZNF786, CTTN, CREB5, E2F6, WDTC1, GLI1, C10orf88, MAD1L1, GMEB2, CIMIP6, CDK5RAP3, NOC3L, TEF, MGRN1, LNP1, COL13A1, ACACA, PPARGC1B, PODXL, SYT7, PDGFB, FAM117A, C16orf78, KAT5, HK2, SOX4, MLC1, ADAMDEC1, OSBPL5, ALAS1, NQO2, OR7G1, ACSM4, RFPL3, NFATC3, STARD9, HSP90AA1, GANC, NUP153, TXNRD1, HES6, NUDC, TBC1D15, CYP2R1, LTC4S, SDC4, SLC39A10, COLGALT1, KAT7, HMGCS1, SEPTIN11

Column: 41417_2022_576_MOESM12_ESM.xlsx-Supplementary_H3K4me3-H3K4me3
Caption: for each histone PTM, identifying depleted and enriched regions. In particular, DiffBind analysis identified **3**  Supplemental Table 3
Genes (943): UCKL1, ZNF580, IQCE, FOXC1, LGALS3, EML2, STK11, ANXA5, QTMAN, CDIN1, SLC30A1, FFAR4, ZNF354B, CCDC57, AIP, H1-2, MMP25, MARCKSL1, ABCA2, IFFO1, DLL1, PLA2G6, TP53INP2, DYSF, ZNF619, CYB561A3, CCM2, C19orf44, PAQR4, PES1, NANOS1, RAB3GAP1, EDEM2, MEGF8, ARID5B, PHLDB1, AMN1, C17orf75, PLEC, SPHK1, TOP3B, PRTN3, KLHDC8B, MS4A3, PLA2G15, RAD54L2, PNMT, CHKB, CFD, CORIN, IFIT2, ASF1A, PLXNC1, ZDHHC8, DYNLL1, CERS1, ITPR1, H2AC12, COX16, TMEM259, MRPS2, GALNT4, NTSR1, PSTPIP1, VPS72, TAOK2, SLC66A2, CRTC1, GET1, CCND1, PRKAG1, VKORC1, USP40, PKD2L2, SAYSD1, TYROBP, EMC1, ABCC5, ZNF283, BAIAP2, SHOX2, GLI4, PROK2, SLC3A2, GDAP1, SMIM11, CELSR1, MAP6D1, NCS1, TTPAL, IRAK1BP1, CARD6, ITGA6, SLC9B1, ARL14EP, SP9, NSMF, MICOS13, TMEM143, GFM1, TM6SF1, ZC2HC1C, COTL1, RBM43, IRF7, GAPT, SMAD7, CPPED1, GEMIN5, PDE3A, XTBD1, SLC1A1, CHST2, HOXC6, BBC3, CCNO, DISP2, RINT1, TMEM255B, BNIP1, PLEKHG4, STEAP3, AARS2, USE1, CD82, EFHD2, DPH5, KLHL22, ACSF3, KCNG3, LUC7L, ODC1, KLC2, SPATA13, MRPL23, CRPPA, VDR, DUSP2, AMPD3, TMEM231, CSTPP1, BIRC5, MRPL9, SEPTIN8, STX1A, MNAT1, IFRD2, SLC16A14, LPP, CCL5, ADGRA2, SLC19A1, CA11, MYBL2, H2AC6, ASNS, RBM38, MBD6, ETV4, SLC25A4, GPATCH4, WSB2, CDKN3, RCOR2, TAGLN2, RPTOR, RGCC, ATP8B3, NFE2, ZNF318, PITX1, ALG12, CTSD, FZD6, FAN1, SREBF1, SNAPC3, SHFL, UQCC6, SEPTIN5, MADD, SLC4A11, CLEC2B, IFT38, BRD3OS, RNPS1, ISOC2, KLHL26, FYN, RAB6B, SACK1G, ICAM4, NFATC2, CLMB, TNFSF9, ODAD4, GORASP1, CDH24, MATK, ADAMTS10, MAP3K6, SPHK2, ZNF589, TNFSF13B, LMO2, PLXNB2, ZNF777, TCEA2, SNAPC2, ZNF747, RPL29, NRARP, H4C8, GTF2IRD1, NEDD4, DNMT3A, RABEP2, ZFPM1, IMPA1, TBC1D10B, SDC4, CDHR2, H2AC8, TRIM52, FKBP5, IFIT3, DCLRE1C, RPS24, NNT, FMNL3, JUP, C1RL, NAGK, BOLA3, CALM1, BMP2, RBM4B, MARVELD1, FGF6, PRPSAP1, ZNF783, CDC42EP4, AKT2, SAMD13, CMTM4, CYB5D1, TIMM22, QTGAL, FBXL15, CRY1, SPRY4, MAMSTR, KPTN, AMOTL1, MOSPD3, IDUA, COX7C, ADCY9, SOAT1, RCCD1, C10orf95, TMEM106C, GAL, RDH11, DOK1, SLC25A39, ARRDC3, PIK3R2, MYO18B, ACTL10, DNAJC4, KIF21B, VPS13D, SOCS1, KIF26B, MINDY4, NFAM1, HGF, DUSP3, C14orf93, DRAM1, SERPINB1, PLXNA3, H2AC11, MYPOP, VPS37C, IFITM1, NCAM1, BACE1, DCP1B, MRPL39, RILPL1, MNT, SLC33A2, TTC4, INO80C, KIAA0513, TSPYL2, TFEB, HDC, RFX5, H1-4, PTPN3, TPD52L2, SP140L, GADD45G, GALT, EEF1AKMT2, LHFPL2, LENG9, PPP2R5B, COA3, GRIN2D, FAABTP, CASP4, TET1, SLC35B4, KIF3C, TMEM177, ATPAF1, BID, CNN2, B4GALT7, BCS1L, CCDC163, FLYWCH1, SVBP, RAD9A, DMAC1, HCLS1, MIIP, PLK1, TEX22, WDR45, HSPA4L, CPOX, EPHB4, TMEM214, ARHGAP30, FAM110A, TAMM41, F2RL3, SRXN1, CACNB4, TUBA1A, HMGCL, EVL, NSMCE4A, PACS1, DTNB, CIZ1, GCHFR, RNLS, H2AC19, OAS3, TTC5, SIRT4, PHC1, AHNAK, PLAGL1, H2AC17, GPS2, GOLM1, AJUBA, OSBPL11, SUCLG1, FSCN1, CBX6, PRMT6, WDR36, ASB13, TUBA8, CC2D1B, RARG, H1-3, CYB5A, HHAT, CNIH3, HDAC3, KLHL27, L3MBTL3, QDPR, TRAF3IP3, FRA10AC1, INPP5A, TNFRSF1B, LHX9, NUBP1, SMIM8, ARSA, DNPH1, SLC25A35, PGD, C3orf62, EVA1B, BTN2A2, MRAS, FABP5, ARFRP1, SGSM3, GMPPA, EI24, OSER1, PAFAH1B3, CDCA3, ALKBH8, MPZ, ASGR2, ZNF274, SSBP4, CD274, CPNE2, GPKOW, TNFSF10, NUAK1, EXD3, SPRY1, CORO1B, TCFL5, ACTR3C, THTPA, JUN, BBS1, TEDC2, FOS, CTSH, AGK, MYCBP2, TMEM120A, LIMA1, CHFR, NAAA, BCOR, RS1, TREX1, MFSD2A, HLCS, DDX60L, ZNF528, UCK1, DDN, GPR150, BTN3A1, PTDSS2, TNK2, SLC12A5, RNF187, TACO1, CDKN1A, CDK5, ATP6V0A1, LFNG, RPL11, SECISBP2, SAMD9L, MCF2L2, GAS7, SGF29, OGFRL1, ZMIZ1, PALD1, H2AC7, GIMAP6, MR1, RAB4B, KCNH2, VAV1, FGF5, TMEM242, RBM28, CBFA2T3, ERBB2, R3HCC1, TEAD3, ATXN7L2, GNPDA2, CIC, API5, RFESD, EZH1, KIAA0930, AKR7A2, CDX2, HDAC6, SELENOW, CHMP6, TTLL1, CDC42EP2, TAMALIN, UBE2D4, CPLANE2, ALDOA, LGALS1, WDR54, SCAMP5, HEY1, ENTREP3, GGH, SLC29A1, SSRP1, TFAP2C, GPR3, C12orf57, ZMYND8, SPECC1, ARHGAP25, FCGRT, JOSD2, ITGB8, VASP, NFATC4, ZNF799, CAPN2, CXXC5, PARP10, RNASEH2C, ARHGAP4, VIT, ENDOD1, NR1D1, FAM124A, PLAU, SLC25A23, CSRNP2, UNKL, TCF7L2, TRAF1, HS6ST1, SHKBP1, ZNF219, LIMK1, SPATA24, NCLN, GFER, MEN1, SRGAP1, ACIN1, ATP5MF, SH3BP5, ZNF227, TTC33, ZNF517, DBP, COX17, HEMK2, CEP290, DYNC2H1, SAAL1, GSTP1, KANSL3, TIPE2, INPP5B, PDE4A, DBN1, DZANK1, RPS6KA4, TNFRSF19, PRSS12, APBB1IP, BBS5, TERT, SLC35A1, MRPS23, SH2B2, RASL11A, AP2A1, COMTD1, ANKLE2, ZFTA, TCF25, PI4K2A, SMPD1, DIDO1, CCDC62, MPI, FUT1, CYB561D2, SPNS3, ASPNAT, ATP7A, PGBD1, SPR, TIMELESS, RCBTB2, ZNF682, SLC25A24, ULK2, TRMT2B, HSD17B4, FKBP4, ACCS, DPH1, MCAM, TIPE1, ACP6, GALM, NLE1, LIN7B, PLXND1, ZSCAN16, IER5L, FUCA2, PLTP, ARL6, KAZALD1, COMMD2, CYC1, GMEB2, NAA25, REPIN1, FAM219A, NFE2L3, PMM1, ZNF37A, MAP3K10, GLIPR1L2, CSK, SLC38A5, LOC728743, ANKRD46, DNAJB5, IGDCC4, BATF3, PIP4K2C, P3H4, STK25, CTIF, ANAPC15, ZNF821, TP53INP1, INTS3, BRI3BP, PBK, IGFBP4, GPR108, TBC1D19, LPIN1, MCRIP1, MGAT4B, ZNF554, PNPLA4, SLC2A4RG, TMEM219, COA1, ZBTB39, SLC48A1, PLEKHH3, NCF4, SYTL1, ARK2C, SNAPC5, ZNF625, ADAMTS15, TEX261, GLI1, NPAS1, ENC1, MVB12A, ZNF569, ATG2A, FKTN, GPR19, HK1, CNTROB, CFAP263, NUP210, TSPAN13, MYO5A, ACAT2, NCOA7, GOT2, HES1, TINF2, PPM1K, ERAL1, CEP128, TMEM107, CYFIP2, SH2D6, PDLIM2, SLC2A9, LHX4, PDE4DIP, JAG1, PLAUR, CEP250, BCR, PPARGC1B, PREP, TBCD, GFUS, COQ10A, FECH, CEP41, CTTN, FMNL2, VRK2, OGG1, H2BC9, TMEM106A, SYNJ2, CRBN, LIMK2, TARP, FCSK, CHST13, RIOX2, LMTK3, PTGR1, PDIA5, COMMD1, SNX20, ERMP1, EEIG2, REX1BD, UPP1, PLAGL2, ZNF451, IFIT1, RHBDD2, TMEM64, CLSTN1, ZDHHC4, PDZD7, P2RY6, EML6, TTC12, LTK, QRFP, TBPL1, AP5B1, TUBA4A, OSBPL7, AP3B2, MT1X, THAP8, ARRDC4, KCTD6, FOXK1, STING1, PLAC8, PLCB3, CCND2, SLC35B1, ERCC1, NPL, TMEM141, BAZ2A, SEMA7A, SCRIB, DUS3L, WNT11, TRABD, DUS1L, MOSPD1, SEC22A, RPS6KA1, ABTB3, STARD5, TGFB1, ROGDI, FANK1, GPR84, ZFAT, HDLBP, MSRB1, MCTP1, SDC1, H4C12, C1orf21, EGR3, APBB2, TIGAR, ZNF629, DNASE1L1, RUNX3, LTC4S, H2BC14, TSFM, TCHP, PRDX2, SP1, H2AJ, HDHD5, RUNX1, WDR31, YIF1A, TSC22D1, ZNF552, PI4KA, BHLHE41, KANK1, SLC9A1, ALG13, SOX18, MAGIX, NEGR1, NFKB2, CYP51A1, CCNA1, PREX1, P2RY11, LDLRAP1, SLFN13, FGFR1, TMEM41A, PTGER4, SLC39A11, GADD45GIP1, MATR3, LACTB, PRPF31, FASTK, DEMA1, LYSMD4, CARMIL2, HTRA3, CHD8, ISG15, RP9, NEK3, H4C11, LENG1, LHX6, SMAD6, TMEM134, FAM47E, PRMT7, ID2, PKD2, RASGRF1, PPOX, HDAC8, HPDL, DLG5, NINJ1, IPO4, LMBR1L, RPS4X, PXMP4, ADORA2B, SLC36A1, DYNC2I1, MRPS25, LYSMD1, GNE, MACROD1, FCHO1, PLEKHA5, GIMAP2, TP53I11, LZTR1, SLC38A7, SLC29A2, RAC2, PRR15, MSMP, MEST, BCKDK, MFAP4, TLE5, HEATR5A, INPP5E, ETHE1, NUP205, RTN4R, TESC, FADS2, ARHGAP9, HERC5, NFIC, DGKZ, OAF, H2AC13, UBE2F, FBXL19, KCNK5, CIAO3, DGKQ, PARP14, CERCAM, LYSMD2, NEK6, IFT54, CLIP2, ZNF441, PIAS3, GRN, AMFR, NCR3LG1, LAPTM5, STK32B, SLC68A1, PRDM15, COMMD7, ST6GALNAC6, BCL11B, IFT70A, ANO8, PCOLCE2, USP30, IFTAP, IKBKE, ABCC4, IL10RA, ERF, MAPRE2, TRIM71, ARMC7, TOM1, LMF2, SOBP, DNMT3B, TMEM109, CARHSP1, ABCA7, GANC, INKA2, KCNC4, CYP46A1, CTSG, HOXC9, CHPF, METTL26, SPNS2, ZNF442, ADAM22, ZNF230, RAB3D, MCRIP2, GNG10, VPS41, GMFB, H4C2, MT2A, FGGY, MSI2, NDUFAB1, ZNF684, HDAC4, SEC11C, POLI, BCAT2
